Source: Rummagene, which extracts columns of genes from supplementary tables. Genes are given as human symbols even where the study used another organism, and not in the table's order.

Genes (1963): AASS, ABCA1, ABCB7, ABCC1, ABCC3, ABCD3, ABHD14B, ABHD15, ABHD3, ABL1, ACADVL, ACCS, ACKR3, ACLY, ACOT9, ACOX2, ACP5, ACSS3, ACTL6A, ACTMAP, ACTN1, ACTN4, ADAM12, ADAM17, ADAM9, ADAMDEC1, ADAMTS9, ADAP2, ADAT1, ADGRE5, ADGRG1, ADGRL4, ADM, ADORA3, AEBP1, AFAP1L1, AGA, AGPAT5, AGTRAP, AHCY, AHR, AIMP1, AJUBA, AK2, AKR1B1, AKT1, ALDH18A1, ALDH3A2, ALG6, ALG8, ALKBH2, ALOX5AP, ALPK3, ALYREF, AMMECR1L, ANGPT2, ANGPTL2, ANGPTL4, ANKHD1-EIF4EBP3, ANKRD10, ANO6, ANP32B, ANTXR2, ANXA1, ANXA2, ANXA2R, ANXA4, ANXA5, AP1S2, APBA3, APLN, APOBEC3B, APOC1, APOE, APPL2, APRT, AQP1, AR, ARC, ARF4, ARFGAP3, ARFIP1, ARHGAP18, ARHGAP42, ARHGDIB, ARHGEF26, ARHGEF40, ARHGEF6, ARL13B, ARL4A, ARL6IP6, ARPC1B, ARRDC3, ARRDC4, ARSJ, ASCC2, ASCC3, ASCL1, ASF1B, ASPM, ATAD2, ATF1, ATF3, ATL3, ATP10D, ATP11C, ATP13A1, ATP13A3, ATP6V0E1, ATRAID, AUP1, AURKA, AVIL, AZGP1, B4GALT4, B4GALT5, BACE2, BAG3, BANF1, BANP, BARD1, BAX, BAZ1A, BBOX1, BCAT1, BCHE, BCL2A1, BCL2L12, BCL6, BEST3, BET1, BFAR, BGN, BICD1, BIRC5, BLMH, BMP2, BMP7, BNIP2, BOC, BOD1, BOLA2B, BORA, BRAT1, BRCA1, BRI3, BRIP1, BST2, BTG1, BTG3, BTN3A2, BTN3A3, BUB1B, BUD13, BZW1, C11orf96, C14orf119, C1QA, C1QB, C1QC, C1QTNF1, C1QTNF5, C1R, C1RL, C1S, C1orf162, C1orf226, C1orf54, C2orf68, C2orf76, C3, C3AR1, C4B_2, C4orf46, C5AR1, C6orf62, C7orf57, C8orf33, CA12, CA2, CA3, CA9, CALCRL, CALD1, CALR, CALU, CANT1, CAPG, CAPN2, CAPN5, CAPN7, CARD16, CARD6, CARD8, CASP1, CASP3, CASP4, CASP6, CASP7, CAV1, CAV2, CAVIN1, CBFB, CBX3, CCDC167, CCDC50, CCDC77, CCDC80, CCDC9B, CCL2, CCL20, CCN1, CCN2, CCN4, CCNA2, CCNB1, CCND1, CCND2, CCNG1, CCNL2, CCR1, CCT2, CCT6A, CD109, CD14, CD151, CD163, CD164, CD248, CD276, CD44, CD58, CD63, CD69, CD74, CD93, CD99, CDC20, CDC25B, CDC26, CDC42EP4, CDC6, CDCA3, CDCA4, CDCA5, CDCA7, CDCA7L, CDCA8, CDH11, CDH2, CDH5, CDK1, CDK2, CDK2AP1, CDK2AP2, CDK4, CDK5RAP3, CDK6, CDKN1A, CDKN2C, CDKN3, CEBPB, CEBPD, CEBPG, CENPB, CENPE, CENPF, CENPH, CENPK, CENPM, CENPQ, CENPU, CENPW, CEP135, CEP55, CERS1, CERS2, CETN3, CFAP126, CFAP96, CFD, CFHR1, CFI, CHD1, CHEK1, CHI3L1, CHI3L2, CHIC2, CHMP2A, CHPF, CHPF2, CHPT1, CHRNA9, CHST14, CHST9, CHSY1, CHURC1-FNTB, CIAO2A, CIB1, CIMAP3, CITED1, CKAP2L, CKAP4, CKLF, CKLF-CMTM1, CKS1B, CKS2, CLDN12, CLEC18A, CLEC2B, CLEC5A, CLHC1, CLIC1, CLIC4, CLIP2, CLK2, CLN3, CLN5, CLPP, CMC4, CMTM3, CMTM6, CMTR2, CNGA3, CNN3, CNOT12, CNOT2, COA4, COG4, COL15A1, COL18A1, COL1A1, COL1A2, COL28A1, COL3A1, COL4A1, COL4A2, COL5A1, COL5A2, COL6A1, COL6A2, COL6A3, COL8A1, COLGALT1, COMMD2, COPZ1, CORO1B, CORO1C, COTL1, COXFA4L2, COXFA4L3, CP, CPM, CPNE1, CPNE2, CPNE3, CPSF3, CPSF4, CPT2, CPVL, CPXM1, CRIP1, CRISPLD1, CRTAP, CRY1, CRYZ, CSK, CSNK1A1, CSPG4, CSRP2, CSTA, CTBS, CTDSP1, CTDSP2, CTHRC1, CTNNA1, CTNNAL1, CTPS2, CTSA, CTSB, CTSC, CTSD, CTSK, CTSL, CTSO, CTSS, CXCL10, CXCL11, CXCL16, CXCL3, CXCL8, CXCR4, CXorf38, CYBA, CYBC1, CYBRD1, CYFIP1, CYP20A1, CYTIP, CYTL1, DAD1, DAG1, DAP, DARS1, DBF4, DBI, DCAF12, DCAF13, DCHS1, DCP1B, DCPS, DDAH2, DDB2, DDIT4, DDIT4L, DDOST, DDR2, DDX11, DDX23, DDX39A, DDX55, DDX60, DDX60L, DECR1, DEK, DENND2A, DENND2B, DEPDC1, DEPDC1B, DEPP1, DERA, DERL2, DHFR, DHRS13, DHRS3, DHX15, DHX40, DIRAS3, DISP1, DKK1, DLGAP5, DMRTA2, DNAAF5, DNAJB1, DNAJB11, DNAJB6, DNALI1, DNASE2, DNMT1, DOCK11, DONSON, DOT1L, DPH3, DPM3, DPP3, DPY19L1, DPY19L3, DPY19L4, DPYD, DPYSL3, DRAM1, DRAM2, DSEL, DTL, DTX3L, DTYMK, DUSP12, DUSP4, DUSP6, DYNC2I2, DYNLT1, E2F6, E2F7, E2F8, EBPL, ECI1, ECI2, ECM2, ECSCR, EDEM2, EDNRA, EDNRB, EEF1AKMT3, EFEMP1, EFEMP2, EFHC1, EFL1, EFNA1, EGFR, EGR1, EIF2D, EIF2S3, EIF3B, EIF3D, EIF3G, EIF4A3, EIF4EBP1, EIF4G1, EIF6, ELF1, ELK3, ELN, EME1, EMG1, EMILIN1, EMP1, EMP3, EN1, EN2, ENG, ENKD1, ENPEP, ENTPD1, EOGT, EPCIP, EPS8, ERAP2, ERBIN, ERI1, ESM1, ESPL1, ETAA1, ETS1, ETV1, ETV6, EVA1C, EVI2B, EXOSC8, EYA2, EZH2, F11R, F13A1, F2R, F2RL1, FABP5, FABP7, FADD, FAIM, FAM111A, FAM114A1, FAM114A2, FAM174C, FAM193A, FAM20C, FAM234A, FAM50A, FANCG, FANCI, FAS, FAT1, FBL, FBLIM1, FBLN5, FBXL7, FBXO16, FBXO32, FBXO5, FBXO8, FCER1G, FCGBP, FCGR2A, FCGR2B, FCGR3B, FCGRT, FDXR, FEM1C, FERMT2, FERMT3, FGFBP2, FGL2, FHL1, FIBIN, FIGN, FILIP1L, FIRRM, FJX1, FKBP10, FKBP14, FKBP5, FKBP9, FLII, FLNA, FLNC, FMC1, FMC1-LUC7L2, FMOD, FN1, FOS, FOXD1, FOXM1, FPGT, FREM2, FRMD3, FRMD6, FSAF1, FSTL1, FTSJ3, FUCA2, FXYD5, FYN, FZD2, FZD5, FZD6, FZD7, G0S2, G6PC3, GAA, GABPA, GADD45A, GADD45B, GADD45G, GAL3ST4, GALNT1, GALNT10, GALNT15, GALNT2, GALR1, GANAB, GAR1, GARRE1, GAS1, GAS2L3, GASK1A, GATAD1, GBE1, GBP1, GBP2, GBP3, GCN1, GDF15, GEM, GFAP, GFPT2, GGH, GGT5, GIMAP2, GIMAP6, GINS1, GINS3, GJB2, GJC1, GLA, GLDC, GLIPR1, GLIPR2, GLIS2, GLIS3, GLMP, GLT8D1, GMFG, GMNN, GMPPA, GMPR, GNA12, GNA13, GNAI2, GNAI3, GNB2, GNB4, GNG12, GNG5, GNL2, GNPDA1, GNS, GORAB, GPC1, GPC4, GPNMB, GPR137B, GPR34, GPR65, GPX1, GPX3, GPX7, GPX8, GRAMD2B, GRB10, GRN, GSAP, GSDME, GSTK1, GSTP1, GSTT2, GTF2H2C, GTF2H2C_2, GTF2I, GTF2IRD1, GTF2IRD2, GUCD1, GUSB, GYG2, GYS1, H1-2, H2AC19, H2AC6, H2AZ1, H2AZ2, H2BC12, H2BC12L, H4C11, HADHA, HAMP, HAS2, HAT1, HAUS1, HAUS3, HAUS8, HCK, HCLS1, HCST, HDAC1, HDHD5, HEATR5A, HEG1, HELLS, HERC5, HERPUD2, HES1, HES6, HEXB, HEY1, HIF1A, HILPDA, HIP1, HJURP, HK2, HLA-A, HLA-B, HLA-C, HLA-DMA, HLA-DMB, HLA-DPA1, HLA-DPB1, HLA-DQA1, HLA-DQB1, HLA-DRA, HLA-DRB1, HLA-E, HLA-F, HLA-G, HLX, HMBS, HMG20B, HMGB2, HMGN1, HMGN2, HMGN4, HMMR, HMOX1, HNRNPA1, HNRNPA2B1, HNRNPAB, HNRNPF, HNRNPH1, HNRNPUL1, HOMER3, HOXA10, HOXA3, HOXA5, HOXA7, HOXB2, HOXB3, HOXC10, HOXC6, HOXD10, HOXD8, HP, HPS5, HPSE, HS3ST3A1, HS3ST3B1, HSD17B10, HSP90B1, HSPA5, HSPA6, HSPB1, HSPBAP1, HSPE1, HSPG2, HYAL2, IBSP, ICAM3, ID1, ID3, ID4, IDH1, IER2, IER5, IFI16, IFI27, IFI30, IFI35, IFI44, IFI44L, IFI6, IFIT3, IFITM2, IFITM3, IFRD1, IGDCC4, IGF2BP2, IGF2BP3, IGFBP2, IGFBP3, IGFBP4, IGFBP5, IGFBP7, IGFLR1, IKBIP, IKBKB, IL10RA, IL10RB, IL13RA1, IL13RA2, IL17RD, IL18, IL1RAP, IL32, ILF2, ILF3, ILK, IMPACT, IMPDH2, INAVA, INHBB, INO80E, INPPL1, INTS12, INTS13, INTS8, IP6K2, IPO4, IQGAP1, IQGAP2, IRAK1, IRAK4, IRF1, IRF2, IRF3, IRF7, IRF9, IRX1, IRX3, ISG15, ISG20, ITGA1, ITGA2, ITGA3, ITGA4, ITGA5, ITGA6, ITGA7, ITGAV, ITGB1, ITGB2, ITGB3BP, ITGB4, ITGB8, ITPA, ITPR2, ITPRID2, JADE3, JAG1, JAM2, JUN, KARS1, KATNA1, KCNE4, KCTD11, KCTD12, KCTD20, KCTD3, KDELR1, KDELR2, KDM3A, KEAP1, KIAA0040, KIAA1958, KIF11, KIF14, KIF15, KIF18A, KIF18B, KIF20A, KIF23, KIF2C, KIF4A, KLF6, KLHDC8A, KLHL13, KLHL7, KNTC1, KPNA2, KRCC1, KRT10, KRTCAP2, L3HYPDH, LAIR1, LAMA2, LAMA4, LAMA5, LAMB1, LAMB2, LAMC1, LAMTOR2, LAMTOR4, LAP3, LAPTM4A, LAPTM4B, LAPTM5, LATS2, LBH, LBR, LDLRAD3, LFNG, LGALS1, LGALS3, LGALS3BP, LGALS9, LHFPL2, LHFPL3, LHFPL6, LIG1, LIMA1, LIMK2, LIMS4, LIPG, LITAF, LIX1L, LMNB1, LMNB2, LMO2, LOC101927345, LOC102724250, LONP1, LOX, LOXL1, LOXL3, LPCAT1, LPL, LPP, LRP10, LRR1, LRRC17, LRRC34, LRRC58, LRRN4CL, LSG1, LSM14A, LSM2, LSM5, LSM7, LSM8, LTBP1, LTBP3, LTF, LUC7L2, LUM, LXN, LY75, LY75-CD302, LY96, LYAR, LYN, LYPD1, LYPLA1, LYSET, LYZ, MAD2L1, MAD2L2, MAFB, MAFF, MAGT1, MALT1, MAML2, MAN1C1, MAN2B1, MANBA, MANF, MAP3K1, MAP3K20, MAP3K7CL, MAP3K8, MAPK7, MAPKAPK2, MAPRE1, MAT2A, MAVS, MBD6, MBOAT1, MCC, MCL1, MCM10, MCM2, MCM3, MCM5, MCM7, MCUB, MDK, MED20, MELK, MEOX2, MEST, METRN, METRNL, METTL1, METTL18, METTL23, METTL2A, METTL3, MFAP2, MFSD1, MGARP, MGAT1, MGAT4B, MGME1, MGP, MGST2, MICAL1, MICALL1, MICB, MID1, MIF4GD, MIMS2, MIOS, MIS12, MIS18A, MITD1, MKI67, MKLN1, MKNK2, MLC1, MLEC, MMP14, MMP7, MMP9, MND1, MNDA, MNS1, MOB1A, MOGS, MORC4, MOV10, MPLKIP, MRC2, MREG, MRPL13, MRPL36, MRPL53, MRPS14, MRPS17, MS4A4A, MS4A6A, MS4A7, MSANTD2, MSI2, MSN, MSR1, MSRB1, MSX1, MT1X, MT2A, MTERF3, MTHFD2, MTMR11, MVB12A, MVP, MX1, MXRA5, MYC, MYD88, MYDGF, MYH9, MYO1E, MYO1F, MYO9B, MYOF, N4BP2, NAGA, NAIP, NAMPT, NASP, NAT1, NBPF1, NBPF10, NBPF20, NBPF26, NCAPD2, NCAPG, NCAPG2, NCBP2, NCF2, NCF4, NCKAP1L, NDC1, NDC80, NDUFS6, NECAP2, NEDD1, NEDD4, NEK2, NELFCD, NEMP1, NES, NEXN, NFIA, NFIC, NFIL3, NFKBIA, NFKBIZ, NGFR, NIBAN1, NID1, NID2, NINJ1, NIPSNAP2, NKIRAS2, NKX2-2, NLRC5, NMB, NME1-NME2, NME4, NME6, NMI, NOC3L, NOD2, NOL11, NOL8, NOMO3, NONO, NOP10, NOTCH1, NOTCH2, NOVA1, NOX4, NPC2, NPL, NPNT, NRAS, NRP1, NRP2, NSMCE1, NSRP1, NSUN5, NT5DC2, NTN1, NUBP1, NUDT1, NUF2, NUP107, NUP155, NUP160, NUP205, NUP35, NUP37, NUP42, NUP43, NUP62, NUP85, NUPR1, NUSAP1, NXT1, NXT2, OAS1, ODC1, ODF2, OFD1, OGFOD3, OIP5, OLFML2A, OLFML2B, OLFML3, ORAI3, ORMDL2, OS9, OSBPL3, OSGEPL1, OSMR, OST4, OSTC, OXTR, P2RY1, P3H1, P3H4, P4HB, PABPC1L, PABPC3, PAG1, PAICS, PALD1, PALLD, PAN2, PARP12, PARP14, PARP4, PARP9, PAXBP1, PAXIP1, PBDC1, PBK, PBX3, PCDHB14, PCDHB16, PCDHB5, PCDHB7, PCDHB9, PCDHGA4, PCDHGC3, PCED1A, PCK2, PCLAF, PCNA, PCOLCE, PCOLCE2, PCSK5, PCTP, PDGFC, PDGFRB, PDIA4, PDIA6, PDLIM1, PDLIM3, PDLIM4, PDLIM5, PDPN, PECAM1, PEPD, PFAS, PFKFB3, PFN1, PGAM2, PGAP6, PGGT1B, PGLS, PGM2, PGM3, PHACTR4, PHB1, PHB2, PHF19, PHKA1, PHLDA1, PHPT1, PI3, PIGF, PIGW, PIMREG, PINLYP, PIPOX, PIRT, PKD2, PKN1, PKN2, PLA2G2A, PLA2G4A, PLAAT4, PLAT, PLAU, PLBD1, PLEKHA4, PLEKHF2, PLEKHG1, PLGRKT, PLIN2, PLIN3, PLOD1, PLOD2, PLOD3, PLP2, PLPP5, PLSCR1, PLTP, PLVAP, PLXNA3, PMM2, PMP2, PNP, POC1B-GALNT4, PODXL, POGLUT2, POGLUT3, POLA1, POLD1, POLD2, POLE2, POLR2G, POLR2H, POLR2J, PON2, POP5, POR, POSTN, POT1, POU3F2, PPFIA1, PPIB, PPIC, PPIL4, PPP1CA, PPP1R14B, PPP1R18, PPP1R35, PPP1R3B, PPP4C, PPP4R1, PRC1, PRDX4, PRDX6, PRELID3B, PRIMPOL, PRKD1, PRKD2, PRKD3, PRKX, PRMT3, PROM1, PROS1, PRPF3, PRPF38A, PRPF38B, PRR11, PRRC1, PRRX1, PRSS23, PRXL2C, PSENEN, PSMA7, PSMB8, PSMB9, PSMC3IP, PSMC4, PSME1, PSPH, PSRC1, PTAR1, PTGFRN, PTGS1, PTPN12, PTPN13, PTPN6, PTPRZ1, PTTG1, PTTG1IP, PTX3, PUS7, PXDC1, PXDN, PXN, PYCARD, PYGL, QNG1, QTRT1, RAB13, RAB27A, RAB29, RAB31, RAB34, RAB8A, RAB9A, RACGAP1, RAD51AP1, RAD54B, RAF1, RAI14, RALA, RALY, RAMP1, RAP1B, RAP2C, RARRES2, RASD1, RASL12, RASSF2, RASSF4, RAVER1, RB1, RBBP8, RBIS, RBM28, RBM3, RBM38, RBM42, RBMS1, RBP1, RCAN1, RCC2, RCN1, RDH10, RDX, RECQL, REEP4, RELA, RELL1, REPIN1, REV3L, RFC2, RFC4, RFNG, RFWD3, RFX4, RFXANK, RGL2, RGS1, RGS19, RHBDF2, RHNO1, RHOBTB3, RHOC, RHOJ, RHOQ, RHPN2, RINT1, RIT1, RMDN1, RMI1, RNASE2, RNASE4, RNASE6, RNASEH2A, RND2, RND3, RNF114, RNF135, RNF166, RNF180, RNF19A, RNF213, RNFT1, RNPEP, RO60, ROBO1, ROM1, ROMO1, RP2, RP9, RPA3, RPE65, RPL11, RPL12, RPL22L1, RPL26L1, RPL29, RPL35, RPL8, RPLP0, RPN1, RPN2, RPS16, RPS19, RPS21, RPS27L, RPS3, RPS5, RRAS, RRAS2, RRM1, RRM2, RSAD2, RSPRY1, RTP4, RTRAF, RUBCNL, RUMY1, RUVBL1, RWDD4, RYK, S100A10, S100A11, S100A16, S100A2, S100A4, S100A6, S100A8, S100A9, S100PBP, S1PR3, SAA2, SACK1D, SALL1, SALL3, SAMD9, SAMD9L, SAMHD1, SAMSN1, SAP30, SAT1, SAXO6, SBNO2, SCAND1, SCARA3, SCIN, SCP2, SCRIB, SCUBE2, SDC1, SDCBP, SDF2L1, SDF4, SDSL, SEC11A, SEC13, SEC24A, SEC61A1, SEC61G, SELENON, SELENOS, SEMA5A, SERBP1, SERPINA1, SERPINA3, SERPINE1, SERPING1, SERPINH1, SERTAD3, SESN2, SF3B4, SF3B5, SFRP4, SGO2, SGSH, SH3GLB1, SH3PXD2B, SHC1, SHCBP1, SHD, SHISA5, SHLD2, SHMT2, SHOX2, SIGLEC1, SIGLEC10, SIL1, SINHCAF, SKA2, SLA, SLAMF8, SLC10A3, SLC15A3, SLC16A1, SLC16A4, SLC1A3, SLC25A1, SLC25A13, SLC25A39, SLC25A43, SLC26A2, SLC27A3, SLC2A10, SLC2A5, SLC30A7, SLC33A1, SLC35A4, SLC35D1, SLC35F2, SLC35F5, SLC38A6, SLC39A1, SLC39A14, SLC39A6, SLC39A7, SLC3A2, SLC40A1, SLC43A3, SLC44A2, SLC44A3, SLC47A2, SLC4A2, SLC52A2, SLC6A9, SLC75A1, SLC7A7, SLC9A8, SLCO2B1, SLFN11, SLPI, SMAD1, SMAD5, SMARCC1, SMARCD2, SMC2, SMC4, SMC5, SMCO4, SMIM15, SMIM20, SMIM3, SMIM30, SMO, SNAI2, SNAP23, SNAPC1, SND1, SNRNP200, SNRPA, SNRPB, SNRPD2, SNRPD3, SNRPE, SNRPF, SNRPG, SNX7, SOAT1, SOCS2, SOCS3, SOD2, SOWAHC, SOX11, SOX2, SOX4, SOX9, SP100, SP110, SPAG1, SPAG4, SPARC, SPATA6, SPC25, SPDYE2, SPNS1, SPOCD1, SPP1, SPPL2A, SPRY1, SPRY2, SPRY4, SPTSSA, SQOR, SRA1, SRBD1, SRFBP1, SRGAP1, SRGN, SRI, SRPX, SRPX2, SS18, SSR1, SSR2, SSR3, SSR4, SSRP1, ST8SIA4, STAB1, STAG1, STAG2, STAT1, STAT3, STC1, STEAP3, STIL, STK10, STK17A, STK3, STK33, STK36, STMP1, STON1, STT3A, SUCLG2, SUCO, SULF1, SULF2, SULT1C4, SUMF1, SUMF2, SURF4, SUSD6, SYAP1, SYNC, SYNCRIP, SYPL1, SYTL4, TACC3, TAF12, TAF1A, TAF1D, TAGLN, TAGLN2, TANC1, TAP1, TAPBPL, TBCCD1, TCEAL9, TCF12, TCF19, TCF7L1, TCIM, TCIRG1, TDG, TEAD3, TENT5A, TEP1, TFDP1, TFPI, TGFB1, TGFB1I1, TGFB2, TGFBI, TGFBR1, TGFBR2, TGIF1, TGIF2, TGIF2-RAB5IF, THBS2, THEMIS2, THOC2, THOC6, TIGAR, TIGD1, TIMELESS, TIMP1, TIMP2, TIMP3, TIMP4, TIPARP, TIPIN, TLCD3A, TLR1, TLR2, TLR3, TM9SF1, TMBIM6, TMCO1, TMED1, TMED10, TMED9, TMEM100, TMEM120A, TMEM123, TMEM138, TMEM140, TMEM147, TMEM14C, TMEM158, TMEM167A, TMEM168, TMEM176A, TMEM176B, TMEM209, TMEM231, TMEM243, TMEM248, TMEM255A, TMEM258, TMEM263, TMEM267, TMEM35B, TMEM38B, TMEM39A, TMEM45A, TMEM51, TMEM60, TMEM71, TMPPE, TMSB15B, TMT1B, TMX1, TNC, TNFAIP3, TNFAIP6, TNFAIP8, TNFRSF10B, TNFRSF11B, TNFRSF12A, TNFRSF14, TNFRSF19, TNFRSF1A, TNFRSF1B, TNFRSF21, TNFSF13B, TNIP2, TNPO1, TOP2A, TOR1B, TP53, TP53I13, TP53I3, TPM2, TPM4, TPP1, TPRKB, TPST1, TPX2, TRA2A, TRAF3IP2, TRAF4, TRAM1, TREM1, TREM2, TRIAP1, TRIB2, TRIB3, TRIM16, TRIM22, TRIM24, TRIM28, TRIM47, TRIM5, TRIM56, TRIM6, TRIO, TRIP10, TRIP13, TRIP4, TRIP6, TRMT13, TRMT5, TRPS1, TRRAP, TSC22D4, TSEN34, TSPAN11, TSPAN12, TSPAN31, TSPAN4, TSPAN6, TSPO, TTC31, TTF2, TTK, TUBB6, TWIST1, TWSG1, TXLNA, TXNDC12, TXNDC17, TXNIP, TYK2, TYMP, TYMS, TYROBP, UAP1L1, UBA52, UBALD2, UBD, UBE2A, UBE2C, UBE2L6, UBE2S, UBTD2, UCP2, UFD1, UGDH, UHRF1, UNG, UNK, UPK3BL1, UPP1, UQCC3, USP1, USP3, UST, UXT, VAMP5, VAMP8, VANGL2, VARS2, VAT1, VCAM1, VCAN, VCL, VEGFA, VEGFB, VEZF1, VGLL4, VIM, VKORC1, VMP1, VOPP1, VPS37B, VPS54, VSIG4, VWA5A, WARS1, WASF2, WASHC4, WDR1, WDR6, WDR76, WDR83OS, WEE1, WIPI1, WLS, WNT5A, WRN, WWTR1, XAF1, XRN2, YAE1, YAP1, YBX1, YBX3, YEATS4, YES1, YIF1A, YJU2B, YKT6, YTHDF1, ZBED1, ZBED3, ZBED8, ZBTB20, ZBTB42, ZC3HAV1, ZC3HC1, ZCCHC9, ZDHHC15, ZEB1, ZFAND3, ZFAND6, ZFP36L2, ZIC1, ZKSCAN5, ZMYM1, ZNF112, ZNF117, ZNF12, ZNF121, ZNF140, ZNF217, ZNF22, ZNF227, ZNF260, ZNF266, ZNF274, ZNF282, ZNF300, ZNF320, ZNF367, ZNF404, ZNF43, ZNF431, ZNF432, ZNF439, ZNF45, ZNF468, ZNF516, ZNF521, ZNF558, ZNF559, ZNF559-ZNF177, ZNF561, ZNF587B, ZNF600, ZNF608, ZNF621, ZNF649, ZNF677, ZNF680, ZNF700, ZNF738, ZNF765, ZNF766, ZNF83, ZNF850, ZNF862, ZNF880, ZNFX1, ZNHIT1, ZPR1, ZSCAN21, ZWINT, ZYX
Column: Table2.xlsx-Supplementary_Table_7-GSE68848_DEGs_Up

Genes (375): A1BG, AARSD1, ABCE1, ACTR3, ADM, AFDN, AGPAT2, AIMP1, AK4, AKAP12, AKR1A1, AKT1S1, ALKBH4, ALKBH5, AMD1, ANG, ANGPTL4, ANKRD37, ANP32B, ANXA1, ANXA2, AP3S1, APLN, ARID5B, ARL6IP4, ARL6IP6, ARMCX6, ARRDC3, ASNSD1, BCAS2, BEND5, BEX3, BHLHE40, BIN3, BNIP3, BNIP3L, BRIX1, BSG, BTG1, CA12, CA9, CALD1, CAP1, CAPG, CAPZA2, CAV1, CAV2, CCDC107, CCDC112, CCDC28A, CCDC59, CCNB1IP1, CCNI, CCT8, CD99, CDC26, CDC37, CDC5L, CEBPD, CFAP36, CFAP97, CFL2, CHMP4A, CHMP5, CHPF, CITED2, CLDND1, CLN5, CLPTM1, CNIH1, CNOT7, CNOT9, COL6A1, COL6A2, COPS9, COPZ1, COQ8B, CORO1B, CRBN, CRYZ, CRYZL1, CTNNAL1, CWC25, CXADR, CYB5B, DAPK3, DDIT4, DDX18, DDX19B, DHPS, DHRS3, DHX29, DHX36, DNAJB6, DNTTIP2, DOHH, DRG1, DYNLT3, EAPP, EFHC1, EHD2, EIF2A, EIF3D, EIF3E, EIF3H, EIF3L, EIF4A1, EIF4A2, ELAVL3, ELOVL4, EMP2, EMP3, ENO1, ERAL1, ERBIN, ERCC1, ERGIC2, ERRFI1, ERV3-1, ESF1, EXOSC5, FAM133B, FAM162A, FARSA, FBXO17, FBXO8, FCGRT, FERMT2, FGFR1, FKBP10, FKBP7, FKBP8, FMC1, FN3KRP, FNIP1, FNTA, FRMD3, FUZ, FZD3, GEMIN7, GGNBP2, GLIPR1, GLOD4, GNAI3, HACL2, HDHD3, HIKESHI, HILPDA, HMG20B, HMGXB4, HNRNPC, HOOK2, HPF1, ID2, IFNGR2, IFT57, IGBP1, IGFBP2, IGFBP3, IGFBP5, IKBIP, INSIG2, IRF2BP1, IRF2BPL, ISCA1, JOSD2, KATNA1, KMT5C, KRR1, KXD1, KYAT3, LDHA, LITAF, LMAN1, LNPK, LOX, LRIF1, MAFB, MBIP, MCHR1, MCRIP1, MCRIP2, MCUB, MED10, MED21, METTL18, METTL26, MORF4L2, MPHOSPH8, MRM2, MRM3, MRPL10, MRPL50, MRPL58, MRPS2, MRPS31, MRPS35, MRPS6, MTDH, MYADM, NAMPT, NAPA, NAXD, NAXE, NDRG1, NDUFV2, NECTIN2, NHLRC3, NMD3, NOB1, NOC2L, NOL3, NOSIP, NOVA1, NPTX2, NR1H2, NRN1, NSMCE3, NUCB1, NUP62, OCEL1, OFD1, OSER1, P4HB, PABPC4, PARK7, PCGF1, PCMT1, PCNX4, PCOLCE2, PDCD7, PDIA3, PDLIM2, PDPN, PEF1, PGK1, PGRMC1, PHLDA3, PIGH, PIH1D1, PLD3, PLOD1, PLOD2, PLOD3, PLP2, PMP22, PNRC1, POLR1D, POLR2C, POLR2F, PPIG, PPIL3, PPP1R11, PPP1R16A, PPP1R2, PPP1R8, PRKCSH, PRPF31, PRR4, PSMA6, PSMB7, PTGES3, PTPA, PUS7L, QTRT1, RAB11B, RAB20, RACK1, RALA, RARA, RBM7, RCC1L, RFC2, RGS2, RIDA, RMP64, RNF126, RSL1D1, RSL24D1, RUVBL2, S100A10, SAT2, SCHIP1, SDC2, SDC4, SEPHS2, SERPINB6, SEZ6L2, SH3GLB1, SIRT6, SLC16A1, SLC16A3, SLC25A6, SLC2A1, SLC39A1, SLC39A14, SLC75A1, SLU7, SMC2, SMIM3, SMS, SNAPC2, SPNS1, SPRY1, SREK1IP1, SRP72, SRPRA, SRRM2, SRSF5, SSR2, SUGT1, SYF2, TAF7, TAF9, TBCC, TBL2, TCEAL9, TECR, TFR2, TGFB1I1, TIMM10B, TIMM9, TM2D3, TMBIM4, TMEM109, TMEM203, TMEM230, TMEM45A, TNFRSF1A, TOMM40, TOMM70, TPGS1, TPM4, TPPP3, TPR, TRAPPC2B, TRMT1, TRMT10C, TTF1, TUBB6, TXNDC12, U2AF1L4, U2SURP, UBE2D3, UBE2V2, UBXN4, UFSP2, UGCG, URM1, UTP11, UTP4, VAMP3, VAMP7, WBP2, WBP4, WDR54, XAB2, YBX3, YIPF6, YWHAH, ZC3H15, ZFAND1, ZNF181, ZNF224, ZNF302, ZNF395, ZNF414, ZNF493, ZNF576, ZNF581, ZNF677, ZNF7, ZNF830, ZNF90, ZSCAN18
Column: Table2.xlsx-Supplementary_Table_7-hdWGCNA

Genes (853): A2ML1, ABCC3, ABLIM1, ACOT12, ACSL6, ACSS1, ACTA2, ACTG2, ACTN1, ACTN4, ADAM12, ADAM19, ADAM8, ADAM9, ADAMTS1, ADAMTS14, ADAMTS18, ADAMTS2, ADAMTS7, ADCY2, ADD1, ADD3, ADHFE1, ADIPOR2, ADM, ADORA2B, AHCYL1, AHNAK2, AKAP12, AKAP19, AKTIP, ALDH4A1, ALDOC, ALG2, ALPK2, AMIGO1, ANGPT2, ANGPTL4, ANKLE2, ANKRD1, ANKRD46, ANKRD6, ANO1, ANO6, ANPEP, ANTXR2, AOC3, AOX1, APCDD1, APLP2, AQP11, AQP9, ARAP3, ARF6, ARHGAP18, ARID5A, ARL4C, ARRDC3, ARSD, ARSI, ASB9, ASCC1, ASPN, ASPNAT, ASRGL1, ATF3, ATP1A2, ATP1B1, ATP6V0D2, ATP6V1E2, AUH, B3GAT2, B4GALT5, BAALC, BACE2, BBIP1, BCAT1, BCL3, BDKRB2, BEST3, BGN, BHLHE40, BIN3, BIRC3, BLCAP, BMP1, BPIFB4, BTNL9, C1QTNF6, C1RL, C1orf198, C3orf52, C5AR1, C5orf46, C6orf141, CA12, CA8, CA9, CAB39L, CALD1, CALM1, CALU, CAMK2G, CAMTA1, CANT1, CAPN12, CAPS2, CASP9, CASQ1, CAV1, CBR4, CCDC102B, CCDC136, CCDC9, CCL18, CCL2, CCL20, CCL7, CD163, CD248, CD276, CD300E, CD36, CD38, CD44, CD93, CDC42EP3, CDH11, CDKN1B, CDR2, CEBPB, CEBPD, CELSR1, CFH, CFI, CHI3L1, CHI3L2, CHPF, CHPF2, CHRDL2, CHRNA9, CHST2, CHST9, CHSY1, CILP2, CITED2, CKAP4, CLCF1, CLCNKB, CLDN1, CLEC5A, CLMP, CNIH3, CNN1, CNN2, CNOT12, COL12A1, COL13A1, COL15A1, COL18A1, COL1A1, COL1A2, COL22A1, COL27A1, COL3A1, COL4A1, COL4A2, COL5A1, COL5A2, COL6A1, COL6A2, COL6A3, COL8A1, COLGALT1, COPG1, COQ7, COX15, COXFA4L3, CPA4, CR1, CRB1, CREB3L1, CRISPLD2, CSF3, CTHRC1, CTNNA1, CTNNA2, CTNND2, CTSB, CTSL, CUL7, CXCL1, CXCL2, CXCL3, CXCL5, CXCL6, CXCR1, CYP46A1, CYP4F12, DACT1, DCAKD, DCBLD2, DCLK3, DCN, DCUN1D3, DES, DHDDS, DMBX1, DMP1, DNAJB1, DNAJC22, DOCK6, DPP4, DTX4, DUSP4, DUSP5, DUSP6, EBF1, EBF2, ECE1, EDNRA, EEF2K, EFCAB7, EFHD1, EFNB1, EGFL6, EGFLAM, EGR1, EGR2, EHD4, ELANE, ELF3, EMILIN1, EMILIN2, EMP1, EMP2, ENDOU, ENPEP, ENTHD1, ENTREP1, EPHA2, EPM2A, EPS8L2, EREG, ERGIC1, ERRFI1, ESM1, ESR2, ETNPPL, ETV6, EXOC3L2, EXT1, EXT2, EXTL3, F13A1, F2RL2, F3, FAM107A, FAM167A, FAM171A1, FAM20A, FAM20C, FAM217B, FAM227B, FAM43A, FBLIM1, FCGR2B, FDFT1, FEM1C, FGFR1, FGFRL1, FILIP1L, FKBP10, FKBP11, FKBP14, FKBP9, FLNA, FN1, FN3KRP, FNDC3B, FOLR3, FOS, FOSB, FOSL1, FOSL2, FOXC2, FOXL1, FPR2, FRA10AC1, FRMD8, FSTL1, FURIN, FZD5, G0S2, GADD45A, GADD45B, GAL, GALNT2, GALNT5, GANAB, GAP43, GAPDH, GATA6, GBE1, GCLC, GDF15, GDF9, GEM, GGN, GJB2, GKAP1, GLRB, GLUD1, GNS, GPC1, GPM6B, GPR157, GPR4, GPRC5A, GPX8, GRB10, GRIN2C, GSC, GYS1, HAL, HAPLN3, HAS2, HAS3, HBEGF, HCAR2, HES2, HEYL, HGD, HIC1, HILPDA, HK2, HLF, HMCN1, HMGA2, HMGXB3, HMOX1, HOXB9, HP, HPR, HRH1, HS3ST3A1, HSD3B7, HSPA6, HSPG2, HTRA3, IBSP, ICAM1, IER2, IER5L, IFI30, IGDCC4, IGF2BP2, IGFBP3, IGFBP5, IL11, IL17D, IL1B, IL1R2, IL1RAP, IL1RN, IL27RA, IL2RA, IL33R, IL36B, IL6, INHBA, INPP1, ISG20, ISLR, ISM1, ITGA1, ITGA3, ITGA5, ITGA8, ITIH1, ITPKC, ITPR3, ITPRIP, ITPRIPL1, JAKMIP2, JMJD6, JUN, JUNB, KAT2B, KCNE4, KCNJ10, KCNJ15, KCNN4, KCP, KCTD10, KDELR3, KIAA0040, KIFAP3, KIFC3, KISS1R, KLF10, KLF15, KLF17, KLF5, KLF6, KLHL29, KLHL32, KLRG1, KRT16, KRT18, KRT75, KRT80, LAMA4, LAMB1, LAMB4, LAMC1, LAMC2, LAMC3, LCN2, LDLR, LEF1, LIF, LILRA5, LILRB3, LIX1, LMAN1, LMO3, LOX, LOXL1, LOXL2, LRRC1, LRRC15, LRRC2, LRRC20, LRRC32, LRRC3B, LRRC59, LRRC8D, LRRFIP1, LRRN4CL, LUM, LYRM7, LYVE1, LZTS1, MAFF, MALL, MAOA, MAP2K3, MAP2K6, MAP6, MAPK10, MAPK13, MARCO, MASP1, MBD2, MCAM, MCHR1, MCL1, MEDAG, METRNL, MFAP2, MGAT4B, MICALL2, MKNK2, MLEC, MMAB, MME, MMP1, MMP10, MMP11, MMP12, MMP13, MMP14, MMP19, MMP2, MMP3, MMP7, MMP9, MNMIP1, MPZL2, MPZL3, MRC1, MRC2, MREG, MRPS24, MRPS27, MSN, MSTN, MTFP1, MVP, MXD1, MXI1, MXRA5, MYADM, MYBPC1, MYC, MYH9, MYL4, MYL9, MYO1B, MYO1C, MYO1G, MYO6, MYOF, MYOM2, MYOZ1, NAB2, NAMPT, NDRG1, NDRG2, NDRG4, NDUFAF6, NECAB1, NEDD9, NEK6, NES, NET1, NFKB1, NFKB2, NFKBIZ, NFYB, NID1, NID2, NOL3, NOTCH3, NOX4, NR5A2, NRP1, NRP2, NTRK2, NTSR2, NUAK2, NXPH4, OAF, OAT, OLFML1, OLFML2A, OLFML2B, OPA3, OR51E1, OR51E2, ORAI2, OSBPL10, OSGEPL1, OSM, OSMR, P4HA1, P4HA2, P4HA3, P4HB, PAAF1, PAH, PAM, PAPPA, PAPSS2, PAQR8, PCDH18, PCOLCE2, PCP4, PCSK1, PDIA4, PDIA5, PDIA6, PDK1, PELO, PER3, PEX5, PF4, PFKFB4, PGK1, PGM2L1, PHGDH, PHLDA2, PHYHIPL, PI15, PI16, PI3, PIM1, PITHD1, PKM, PLA2G2A, PLA2G6, PLAT, PLAU, PLAUR, PLEK2, PLEKHG2, PLEKHN1, PLIN2, PLK3, PLOD1, PLOD2, PLVAP, PLXDC1, PLXND1, PMEPA1, PODXL, POLR3B, POSTN, POU2F3, PPBP, PPM1F, PPM1K, PPP1R15A, PPP1R18, PPP1R1A, PPP1R1B, PPP1R21, PPP1R3B, PPP2R2B, PPP2R5A, PRDM1, PRELID2, PREPL, PRF1, PRICKLE3, PRKACB, PRKAG2, PRKX, PRMT2IP, PROK2, PROS1, PRR16, PRRX1, PRSS23, PRTFDC1, PRTN3, PSD2, PSTK, PTBP1, PTBP2, PTGES, PTGFRN, PTGIR, PTGR1, PTGS2, PTK7, PTP4A3, PTPN1, PTPN12, PTPN9, PTX3, PVR, PXDN, PXDNL, QSOX1, RAB30, RAB6B, RAB8A, RAI14, RANBP3L, RASSF1, RBMXL1, RBPMS, RCAN1, RDH10, RELB, RETN, RFTN1, RFTN2, RFX4, RFX8, RGS16, RGS9, RHBDF1, RNASE10, RND1, RND2, RND3, RNF145, RNF182, RUNDC3B, RUNX1, S100A8, S100A9, S100P, S1PR1, S1PR3, SAA1, SAA2, SACK1G, SALL4, SBNO2, SBSN, SCD, SCNN1G, SDC1, SEC24D, SEL1L3, SELE, SEMA3F, SERINC2, SERPINB8, SERPINE1, SERPINH1, SESN2, SH2D2A, SH3BGRL2, SH3BP2, SH3PXD2B, SHC1, SIAH2, SIGLEC12, SIK1, SIX2, SLAMF9, SLC10A6, SLC14A1, SLC15A2, SLC16A10, SLC16A3, SLC16A9, SLC1A2, SLC1A4, SLC20A1, SLC25A37, SLC25A48, SLC26A2, SLC2A1, SLC2A11, SLC2A3, SLC34A2, SLC35C1, SLC35E1, SLC39A14, SLC5A6, SLC67A1, SLC6A1, SLC6A12, SLC6A6, SLC9A1, SLCO1A2, SLCO1C1, SLCO4A1, SLPI, SNAI1, SNAI2, SND1, SNN, SNX31, SOCS3, SOD2, SP6, SPAG4, SPIDR, SPINK1, SPOCD1, SPON2, SPRED1, SPRED2, SPRED3, SPRY1, SPRY4, SPSB1, SRD5A1, SRPX2, ST6GALNAC1, STAT3, STC1, STK10, STK40, STON2, STOX1, STRA6, STT3A, SUSD2, SVIL, SYBU, SYDE1, SYTL2, SYTL5, TAGLN, TAPT1, TBX15, TBX2, TBXA2R, TCEAL3, TEAD3, TEAD4, TES, TGFB1I1, TGFB2, TGFBI, THAP9, THBD, THBS1, THNSL1, THRA, TMEM114, TMEM200B, TMEM214, TMEM26, TMEM39A, TMEM45A, TNC, TNFAIP2, TNFAIP3, TNFAIP8, TNFRSF10B, TNFRSF10D, TNFSF14, TNN, TPM1, TPM4, TPPP2, TRABD2B, TRAM2, TRAPPC2, TREM1, TREML2, TRIM62, TRPC6, TRPM8, TRPV4, TSC22D4, TSHR, TSKU, TSPAN9, TSR2, TTYH3, TUBB6, TWIST1, TXLNA, UACA, UAP1, UCN2, UGCG, ULBP2, ULBP3, USP2, VAMP1, VASP, VCL, VDR, VEGFA, VEGFC, VGLL3, VMA22, VMP1, VWCE, WDR1, WNK4, WWOX, WWTR1, YBX3, ZBTB42, ZC3H12A, ZCCHC18, ZHX2, ZIC3, ZNF540, ZNF618, ZP1
Column: Table2.xlsx-Supplementary_Table_7-Bulk-WGCNA

Paper: PMC12604987 (part 3 of 4)
